Gene lists read by software from the paper's tables and supplementary files (Rummagene). Names were converted to human gene symbols, whatever the organism studied; row order is not kept.

Genes (17): GCSH, SLC31A1, FDX1, LIPT2, MTF1, GLS, LIAS, DLD, LIPT1, CDKN2A, DLST, ATP7A, ATP7B, NFE2L2, DBT, PDHB, NLRP3
Column: 41598_2023_Article_45761.nxml--Gene
Caption: cells biomarkers indicated that SLC31A1 was positively correlated with various immune cells biomarkers (Table **5**)  Correlation between SLC31A1 and immune cells biomarkers in breast cancer determined by GEPIA databaseCD19CD22CD79ACD4CD8CD80CD86NOS2CD115CD163CD206PDL2NCR1SLAMF7CD47ITGB1ITGAXCCR7ITGAM

Genes (19): CD19, CCR7, CD79A, NOS2, CD4, ITGAM, CSF1R, CD163, MRC1, PDCD1LG2, CD47, ITGB1, CD80, SLAMF7, CD86, CD8A, NCR1, CD22, ITGAX
Column: 41598_2023_Article_45761.nxml--Biomarkers

Paper: PMC10603161
